Paper: PMC8390749
Gene lists read by software from the paper's tables and supplementary files (Rummagene). Names were converted to human gene symbols, whatever the organism studied; row order is not kept.

Column: 41467_2021_25329_MOESM15_ESM.xlsx-cluster_9-Genes
Caption: formation. hHOs were collected for RNA-sequencing at different time points (day 0 through day **1**)  Supplementary Dataset 1
Genes (40): STX2, CNR1, MFAP2, RDH10, IFIT2, CHD3, YAP1, RFX5, IRAK4, MMP2, ANPEP, HIF1AN, SERPING1, KDM5B, CNP, NAA40, BLVRA, ZFYVE9, CHD8, STK36, RBBP8, HSD17B1, CUL3, PPP3CB, MLH1, TTC14, STAT6, TPR, PERP, FMR1, SETX, MAP1LC3B, PIK3R1, MAT2A, SLC5A3, SMARCAL1, ANXA2, CCNG2, DLG1, EDNRB
